Paper: PMC6404177
Gene lists read by software from the paper's tables and supplementary files (Rummagene). Names were converted to human gene symbols, whatever the organism studied; row order is not kept.

Column: JAH3-7-e009769.nxml--Gene_ID
Caption: rate of P<0.05. Estradiol treatment resulted in differential expression of 40 unique genes (Table **3**)  Estradiol Regulated Genes in LV MyocardiumBEX1VWFCD74RYR2NUCB1CIB2NUFIP2ALDOAC14orf180TSPAN9ACSS2AFF3ASB10SIRT4PCBP2EVLPPP2R3BB3GALNT2PKM2SMTNCALM1RPP40TIMP1RPS26ACTG2THBS1LEPROTL1C11orf54CPT2CXCL12S100A4TXNIPRAB12PI16MFAP5COL1A2MGPPDK4RPS29
Genes (39): ACSS2, ACTG2, AFF3, ALDOA, ASB10, B3GALNT2, BEX1, BKGD, C14orf180, CALM1, CD74, CIB2, COL1A2, CPT2, CXCL12, EVL, LEPROTL1, MFAP5, MGP, NUCB1, NUFIP2, PCBP2, PDK4, PI16, PKM, PPP2R3B, RAB12, RPP40, RPS26, RPS29, RYR2, S100A4, SIRT4, SMTN, THBS1, TIMP1, TSPAN9, TXNIP, VWF
